Paper: PMC9385303
Source: Rummagene, which extracts columns of genes from supplementary tables. Genes are given as human symbols even where the study used another organism, and not in the table's order.

Column: ECAM2022-5481563.nxml--Receptor
Caption: were greater than 4.52 kcal·mol−1, indicating that quercetin was well docked with these targets (**Table 2**)  Binding energy between quercetin and the top 10 targets in the PPI networkERBB3INSRMETNCOA1NCOA2COL3A1TOP2ADUOX2MAP2SCN5A
Genes (10): TOP2A MET INSR COL3A1 DUOX2 MAP2 NCOA2 NCOA1 ERBB3 SCN5A
